Source: Rummagene, which extracts columns of genes from supplementary tables. Genes are given as human symbols even where the study used another organism, and not in the table's order.

Genes (10): APC ATM ATRX KMT2C MYCN PALB2 RB1 SMO TP53 TSC1
Column: 12920_2021_Article_1030.nxml--Unnamed_0
Caption: showed a 99.9% coverage of the sequenced genes at a minimum sequencing depth of **2**  The list of all variants found and their recurrence in the mutated genes in our cohortGenes of interestTP53SMORB1MYCNAdditional genesPALB2ATRXAPCTSC1KMT2CATMFANCC, MSH6, NBNBRCA2, CREBBP, EZH2, KMT2D, NF1BMPR1A, BRCA1, RBB4, RAD50AR, ASXL1, ATR, AXIN2, CDH1, EP300, ERCC2, FANCA, FGFR1, IRF1, JAK3, KDM5C, KMT2A, MLH1, MUTYH, PMS2, PPP2R1A, PTPN11, RAD51B, RBBP8, RHOA, SEDT2, SMARCB1, XRCC2

Genes (41): APC AR ASXL1 ATM ATR ATRX AXIN2 BMPR1A BRCA1 BRCA2 CDH1 CREBBP ERBB4 ERCC2 EZH2 FANCC FGFR1 IRF1 JAK3 KMT2C KMT2D MSH6 MUTYH MYCN NBN NF1 PALB2 PMS2 PTCH1 PTPN11 RAD50 RAD51B RB1 RBBP8 RBM10 RHOA SMARCB1 SMO TP53 TSC1 XRCC2
Column: 12920_2021_1030_MOESM2_ESM.xlsx-Annex_2-Gene
Caption: population have in the same family a history of skin cancer (patients P5, P14, P**2**)  Additional file 2: Appendix 2. Identified variants and patients’ characteristics. Tier I: variants with strong clinical significance, Tier II: variants with potential clinical significance, I: Infiltrative, U: Undetermined, N: Nodular, S: Superficial, Pi: Pigmented, M: Man, W: Woman, -: Not found in gnomAD, numbers in gnomAD represent to frequencies of each variant if found in this database

Paper: PMC8293576
